Paper: PMC5216402
Source: Rummagene, which extracts columns of genes from supplementary tables. Genes are given as human symbols even where the study used another organism, and not in the table's order.

Column: srep40229-s1.docx-0-Gene
Caption: Supplement Material
Genes (33): ANKMY1, ARFGAP3, ARHGEF3, BRF1, CARMIL1, CD226, CFAP251, DNM3, DOCK8, EHD3, EXOC3L4, F2R, GCSAML, IQGAP2, IRAG1, JMJD1C, KALRN, KIAA0232, LDLRAP1, LGALS3, MACROD2, MEF2C, PLEC, PLEKHO2, PVR, PXT1, RNF145, SIRPB1, TAOK1, TMCC2, TPM1, TRIM58, ZFPM2
